Paper: PMC3785389
Source: Rummagene, which extracts columns of genes from supplementary tables. Genes are given as human symbols even where the study used another organism, and not in the table's order.

Column: bbi-7-2013-289.pdf-21-Gene
Genes (24): STAT1, STMN1, SYK, BCL2L1, MOAP1, TCF4, TIPARP, STK35, ABCC4, ECT2, ABCA4, EGF, PTEN, IFI6, RB1, IL13RA1, PARP9, MYBL2, PRUNE2, TNFRSF10B, STAT3, PRAME, THRB, PDCD4
